Paper: PMC7250187
Source: Rummagene, which extracts columns of genes from supplementary tables. Genes are given as human symbols even where the study used another organism, and not in the table's order.

Column: kcam-14-01-1764690.nxml--Gene
Caption: were design using Primer3 software [62] or PrimerBlast [63]. Primer sequences are presented in **Table 2**  Human-specific primer sequencesHPRTHMBSRPL13AITGA1ITGA2ITGA2bITGA3ITGA4ITGA5ITGA6ITGA7ITGA8ITGA9ITGA10ITGA11ITGADITGAEITGALITGAMITGAVITGAXITGB1ITGB2ITGB3ITGB4ITGB5ITGB6ITGB7ITGB8PIK3CAPIK3CBPIK3CGPIK3 CDPIK3R1PIK3R2PIK3R3PIK3R4PIK3R5PIK3R6PIK3C2APIK3C2BPIK3C2 GPIK3C3
Genes (40): ITGB8 PIK3CG PIK3CB ITGA5 PIK3R1 PIK3C2B PIK3C2A ITGB5 ITGB1 ITGA11 ITGA10 ITGAE PIK3CA ITGA9 ITGAD PIK3C3 ITGA4 ITGA6 RPL13A HMBS ITGAX ITGAV PIK3R2 PIK3R6 ITGB7 ITGA1 ITGA3 PIK3R5 ITGA7 ITGAL ITGB4 ITGA8 HPRT1 ITGB3 ITGA2 PIK3R3 ITGB2 ITGAM PIK3R4 ITGB6
